Paper: PMC10919784
Source: Rummagene, which extracts columns of genes from supplementary tables. Genes are given as human symbols even where the study used another organism, and not in the table's order.

Column: sbad140_suppl_supplementary_table_s1.txt--Gene
Genes (342): CHRNB4 GALNT10 RANGAP1 ATG13 TBC1D5 ARHGAP44 CPEB1 SND1 VARS1 PLCB2 RBFOX1 SKIC2 MAP1A SEC11A HSPA9 SFMBT1 PPT2 HSPA1L ABCC8 SYNGAP1 PHF1 H1-5 ENOX1 JAM3 KLF6 ZNF365 CNOT1 MSH5 ASPHD1 AMBRA1 H2AC14 LRRC4 ZFYVE21 SEPTIN3 AS3MT PITPNM2 ZDHHC2 AP3B2 BRD2 SGCD ITPR3 CRTC3 BCL11B THOC7 C12orf76 ARL5B TRIM26 BBX CENPM CACNA1I PCDHA12 CPNE7 SLC16A10 BABAM2 CALN1 KCNG2 HFE SETD6 IGSF9B MGAT3 ELAVL4 ALMS1 SUGP1 ABT1 NMB ZNF536 ZSCAN16 CEP170 ZCCHC7 TLCD3B H3C12 C2 GTF2H4 FAM120A CCDC92 FOXP1 ZSCAN2 EMB WDR73 NUCB2 ESAM YJEFN3 BTN3A2 NRBP2 WHR1 CACNA1C HLA-DQA2 THRB CCHCR1 SLC39A1 NGEF GSX2 PCGF3 PRKD1 ZMAT2 NAB2 TMEM219 EYS DPYSL5 IMMP2L TCF20 BANK1 RBKS MACROD1 CTNND1 GPM6A SLCO4C1 ETF1 IK FURIN LSM2 C6orf136 APOM UBD RBM6 KIAA1549 SPCS1 SF3B1 CHRNA5 B3GAT1 TEK OPCML RBM26 HARS2 PBX2 GALNT2 TTC12 SPAG16 ANKRD44 MDK NRGN ZNF664 PPP2R5B PBRM1 NT5C2 ZNF408 ZDHHC5 OGFOD2 PLCL2 PPP1CC H2BC5 TRIM38 CHRNA3 MAPT PPP1R16B PPP4C BTN3A1 GDPD3 MAPK3 EFNA5 HLA-DRB1 RPP21 NRM PSMD6 PCLO TUBB CUL9 PPP1R13B HAPLN4 WDR55 GATAD2A ARL17A PRRT1 DDX56 VPS37A BTN2A2 PRMT1 FHIT DOC2A EHMT2 SATB2 GLYCTK DRD2 HCN1 PCBP2 NPAS3 NOTCH4 TP53BP1 SNX19 NDUFA6 VPS29 NEK4 GRM3 ZSCAN12 MUSTN1 PPP2R3A SDCCAG8 PRKD3 ZBED4 PAK6 H2BC15 PCDH7 KLC1 WBP2NL ATAT1 NSUN6 NAGA ALAS1 SPOCK3 KCNJ13 KCTD13 TAOK2 MPHOSPH9 CYP17A1 LY6G5B SDK1 NOSIP ZKSCAN3 TSNARE1 EGR1 BAG5 H4C8 SMG6 GPSM3 GATAD2B SRPK2 VRK2 PLCL1 LPCAT4 DDHD2 TRIM27 SCAF1 TCF4 GNL3 NT5DC2 ANKS1B ERBB4 SREBF2 H2AC6 TTC14 BTN1A1 MUCL3 MAU2 H1-1 NEU1 RFTN2 ZBTB37 PGBD1 DDAH2 REEP2 CILP2 MMP16 DGKZ MTRFR PLCH2 STAB1 TBC1D15 CNTN4 CDK2AP1 NDUFA2 C1orf216 MFAP3 TRPS1 ALDOA PDE4B CLCN3 PTGIS DENND4B CHRM4 KDM4A DNAJC11 BTN2A1 HLA-DMA DAXX ACTR5 CLIC1 CACNB2 AIF1 HARBI1 GABBR2 PRRG2 HSPA1A H4C1 SNAP91 GIGYF2 ZEB2 CNNM2 VPS45 COQ10B PTPRF NDUFA13 HLA-B FANCL ARFGAP2 KCNB1 AGPAT1 HLA-DRA ZNF165 PLEKHO1 BCL2L12 TRIM9 CRHR1 SLC66A2 MRPS30 SPATS2L MYCT1 CKAP5 MSRA ZBTB22 FES NUDT1 HLA-F LY6H MICB TBX6 STAG1 IREB2 IRF3 EPHA5 FANCA HARS1 MAD1L1 RERE ATXN7 AKT3 RBMS3 FAM114A2 CXXC5 STH GABBR1 NSF PSMA4 WNT3 TCF19 SIPA1 LETM2 XRCC3 DCC ARHGAP1 ZNF592 TNXB ABCB1 PSORS1C1 DDR1 PLA2G15 FGFR1 C2orf69 ALG12 IP6K3 GRIN2A GMIP FXR1
